Paper: PMC4888057
Gene lists read by software from the paper's tables and supplementary files (Rummagene). Names were converted to human gene symbols, whatever the organism studied; row order is not kept.

Column: v1.xml-Table_2-Gene
Genes (35): CHD2, SMARCB1, HDAC4, PRDM9, SMARCE1, PHF23, BRD4, CHD5, EP300, SETD1A, H1-5, ARID1A, ATRX, ING1, KMT2A, CREBBP, SMARCD1, EZH2, H3-3A, PHF6, TET2, DNMT1, H3-3B, DAXX, NSD2, H3C2, HDAC9, HDAC2, KDM2B, BRD8, PBRM1, DNMT3A, NSD1, SMARCA4, SETD2
